Paper: PMC8266867
Source: Rummagene, which extracts columns of genes from supplementary tables. Genes are given as human symbols even where the study used another organism, and not in the table's order.

Column: 41598_2021_93743_MOESM2_ESM.xlsx-Sheet1-Supplementary_Table_S1_Markers_of_macrophage_subtypes_associated_with_COVID-19
Caption: with surface targets, PET database and targeting drug candidates are summarized in Supplementary Table **S1**  Supplementary Information 2
Genes (1676): A2M, AAMDC, ABCA1, ABCD1, ABCG1, ABHD12, ABHD5, ABI3, ABL2, ACAA1, ACAA2, ACER3, ACO1, ACOD1, ACOT13, ACOT2, ACOT7, ACOT9, ACP2, ACP5, ACSL1, ACSL3, ACTB, ACTG1, ACTN1, ACTR3, ACVRL1, ACYP2, ADA2, ADAM17, ADAM8, ADAM9, ADAMDEC1, ADAMTSL4, ADAP2, ADAR, ADGRE1, ADGRE2, ADGRE5, ADH5, ADIPOR1, ADISSP, ADM, ADTRP, AGAP3, AGPAT2, AGRP, AGTRAP, AHNAK, AIF1, AIM2, AK2, AKIP1, AKIRIN2, AKR1A1, AKR1B1, AKR1C3, ALAS1, ALCAM, ALDH1A1, ALDH2, ALDH3A2, ALDOA, ALOX5, ALOX5AP, AMDHD2, AMFR, AMIGO2, ANAPC15, ANKRD22, ANOS1, ANPEP, ANXA1, ANXA11, ANXA2, ANXA2R, ANXA4, ANXA5, AP1S2, AP2S1, AP5B1, APEX1, APIP, APLP2, APOBEC3A, APOBEC3B, APOC1, APOC2, APOE, APOL1, APOL2, APOL6, AQP9, ARAP1, ARF1, ARF6, ARFGAP3, ARHGAP10, ARHGAP18, ARHGAP27, ARHGDIA, ARHGDIB, ARHGEF28, ARID5B, ARL2, ARL4C, ARL5B, ARL6IP1, ARL6IP4, ARL8A, ARL8B, ARLN, ARPC1A, ARPC1B, ARPC2, ARPC5, ARRB2, ASAH1, ASAP1, ASCL2, ASGR1, ASPH, ATF3, ATF5, ATG3, ATOSB, ATOX1, ATP13A2, ATP13A3, ATP1B1, ATP1B3, ATP2A2, ATP5F1E, ATP5IF1, ATP5MC1, ATP5MC2, ATP5MC3, ATP5ME, ATP5MF, ATP5MG, ATP5MJ, ATP5MK, ATP5PF, ATP5PO, ATP6AP1, ATP6AP2, ATP6V0A1, ATP6V0B, ATP6V0C, ATP6V0D1, ATP6V0E1, ATP6V1A, ATP6V1B2, ATP6V1C1, ATP6V1E1, ATP6V1F, ATP6V1G1, ATP6V1H, ATRAID, AVPI1, AXL, AZI2, B2M, B3GNT2, B3GNT5, B3GNT7, B4GALT5, BACH1, BAG1, BANF1, BASP1, BATF3, BAX, BAZ1A, BBLN, BCAP31, BCAT1, BCL2A1, BCL6, BEX3, BEX4, BHLHE41, BID, BLOC1S1, BLOC1S2, BLVRA, BLVRB, BNIP3L, BRI3, BSCL2, BSG, BST1, BST2, BTK, C19orf38, C1QA, C1QB, C1QC, C1orf162, C1orf54, C1orf56, C2, C3AR1, C5AR1, C6orf62, CALHM6, CALM1, CALM2, CALM3, CALR, CALU, CAMP, CANX, CAP1, CAPG, CAPN2, CARD16, CARD19, CASP1, CASP4, CASP5, CAT, CATSPER1, CBR1, CBX3, CCDC88A, CCDC90B, CCL13, CCL18, CCL2, CCL23, CCL3, CCL3L1, CCL4L2, CCL7, CCL8, CCNI, CCNL1, CCPG1, CCR1, CCR5, CCRL2, CD109, CD14, CD151, CD163, CD274, CD276, CD300C, CD300E, CD300LF, CD302, CD33, CD36, CD37, CD38, CD4, CD40, CD44, CD46, CD47, CD48, CD52, CD53, CD55, CD59, CD63, CD68, CD72, CD74, CD80, CD81, CD83, CD84, CD86, CD9, CD93, CDC37, CDC42, CDC42BPB, CDC42EP2, CDC42EP3, CDC73, CDCP1, CDKN1A, CDV3, CEACAM21, CEBPB, CEBPD, CEP170, CES1, CETN2, CETN3, CFB, CFD, CFL1, CFLAR, CFP, CGAS, CHCHD10, CHLSN, CHMP3, CHMP4A, CHMP4B, CHP1, CHST11, CHST15, CHURC1, CIAO2A, CIMAP1B, CITED2, CKAP4, CKLF, CLDN7, CLEC12A, CLEC4A, CLEC4E, CLEC5A, CLEC7A, CLIC1, CLTA, CLTC, CLU, CMC1, CMKLR1, CMPK2, CNBP, CNDP2, CNIH4, CNP, CNPY2, CNPY3, COA4, COLEC12, COLGALT1, COMMD6, COMMD9, COMT, COPS9, COQ2, CORO1B, CORO1C, COTL1, COX14, COX20, COX4I1, COX5B, COX6B1, COX6C, COX7B, COX7C, COXFA4, COXFA4L3, CPE, CPEB4, CPM, CPVL, CREG1, CREM, CRIP1, CRTAP, CSF1, CSF1R, CSF2RB, CSF3R, CSNK2B, CSRNP1, CSRP1, CST3, CSTA, CSTB, CTBS, CTNNA1, CTNNB1, CTSA, CTSB, CTSC, CTSD, CTSH, CTSL, CTSS, CTSZ, CUL1, CXCL10, CXCL11, CXCL16, CXCL2, CXCL3, CXCL9, CYB5A, CYB5R3, CYB5R4, CYBA, CYBB, CYFIP1, CYP1B1, CYP27A1, CYRIB, CYSLTR1, CYSTM1, CYTH1, CYTH4, DAB2, DAPK1, DBNDD2, DCXR, DDAH2, DDOST, DDRGK1, DDX18, DDX21, DDX3X, DDX60L, DECR1, DEFB1, DEK, DEMA1, DENND1B, DENND4C, DENND5A, DHRS4, DHX58, DIPK2A, DLD, DMAC1, DMXL2, DNAAF4, DNAJA1, DNAJC15, DNAJC25-GNG10, DNAJC5B, DNASE2, DNTTIP1, DOCK10, DOCK4, DOCK8, DOK2, DOK3, DPEP2, DPH3, DPYSL2, DRAM1, DRAM2, DRAP1, DSE, DST, DSTN, DTNA, DTX3L, DUSP1, DUSP3, DUSP6, DYNC1H1, DYNC1I2, DYNLT1, DYSF, EAF1, ECH1, ECHDC1, EDEM2, EEF1G, EFHD2, EFR3A, EGR2, EHBP1L1, EHD4, EIF2AK2, EIF2S2, EIF3E, EIF3G, EIF3H, EIF3K, EIF3L, EIF4A1, EIF4A2, EIF4EBP2, EIF4EBP3, EIF5B, ELF1, ELK3, ELL2, ELOB, ELOC, EMILIN2, EML4, EMP1, EMP3, ENG, ENO1, ENPP2, EPB41L3, EPHX1, EPN1, EPSTI1, EREG, ERH, ERO1A, ERP29, ESD, ESRRA, ETHE1, ETV6, ETV7, EVI2A, EVI2B, EXOC3L1, FABP4, FABP5, FAM162A, FAM20A, FAM20C, FAM89A, FAU, FBP1, FBXO6, FCER1G, FCF1, FCGR1A, FCGR2A, FCGR2B, FCGR3A, FCGRT, FCHO2, FCN1, FDX1, FERMT3, FFAR2, FFAR4, FGD2, FGL2, FGR, FHL1, FKBP15, FKBP1A, FKBP8, FLNA, FLOT1, FLOT2, FLT1, FMNL1, FMNL2, FN1, FNDC3B, FNIP2, FOLR1, FOLR2, FOLR3, FOS, FOSB, FPR1, FPR2, FPR3, FRMD4A, FTH1, FTL, FUCA1, FUCA2, FUT4, FXYD6, FYB1, GAA, GABARAP, GALM, GAPDH, GAS7, GASK1B, GBA1, GBP1, GBP2, GBP4, GBP5, GCA, GCH1, GCHFR, GDE1, GGA2, GIMAP4, GK, GLA, GLB1, GLDN, GLIPR2, GLMP, GLRX, GLUL, GM2A, GMFG, GMIP, GMPR, GNA13, GNAI2, GNB1, GNB2, GNB4, GNG10, GNG5, GNGT2, GNPDA1, GNPTG, GNS, GOLGA4, GOLIM4, GPATCH11, GPBAR1, GPCPD1, GPD1, GPD2, GPI, GPNMB, GPR137B, GPR183, GPR34, GPR65, GPR84, GPX3, GPX4, GRB2, GRINA, GRN, GSDMD, GSN, GSTO1, GSTP1, GTF2B, GTF2H5, GYPC, H1-0, H2AC19, H2AJ, H3-3A, H3-3B, HADHB, HAGH, HAMP, HAVCR2, HCK, HCST, HDDC2, HEBP1, HEG1, HELZ2, HERC5, HES4, HESX1, HEXA, HEXB, HIF1A, HIGD1A, HIPK2, HK1, HK2, HK3, HLA-A, HLA-B, HLA-C, HLA-DMA, HLA-DMB, HLA-DOA, HLA-DPA1, HLA-DPB1, HLA-DQA1, HLA-DQA2, HLA-DQB1, HLA-DQB2, HLA-DRA, HLA-DRB1, HLA-DRB5, HLA-E, HLA-F, HM13, HMGA1, HMGN2, HMGN3, HMOX1, HNMT, HNRNPLL, HP, HPCAL1, HPGDS, HPSE, HRH2, HS3ST1, HSBP1, HSD17B11, HSD17B4, HSD3B7, HSPA5, HVCN1, ICAM1, ICAM2, ID3, IDH1, IDO1, IER2, IER3, IER3IP1, IFI16, IFI27, IFI27L2, IFI30, IFI35, IFI44, IFI44L, IFI6, IFIH1, IFIT1, IFIT2, IFIT3, IFIT5, IFITM1, IFITM2, IFITM3, IFNGR1, IFNGR2, IGF1, IGF2BP3, IGF2R, IGFBP2, IGFLR1, IGSF6, IKBKE, IL10, IL10RA, IL15, IL15RA, IL17RA, IL18, IL18BP, IL1B, IL1R2, IL1RN, IL27, IL3RA, IL4I1, IL6, IL6R, INHBA, INSIG1, IQGAP1, IQGAP2, IQSEC2, IRAK1, IRF1, IRF2, IRF2BP2, IRF5, IRF7, ISCU, ISG15, ISG20, ISOC2, ITGA5, ITGAM, ITGAX, ITGB2, ITIH5, ITM2B, JAK2, JAML, JPT1, JUN, JUNB, JUND, KARS1, KAT8, KCNAB1, KCNE3, KCNJ15, KCNMA1, KCNN4, KCTD12, KDELR1, KDM6B, KIAA0040, KIAA0930, KIF1B, KLF10, KLF2, KLF3, KLF4, KLF6, KLHDC7B, KLHDC8B, KMO, KYNU, LACTB, LAIR1, LAMP1, LAMP2, LAMTOR1, LAMTOR2, LAMTOR4, LAMTOR5, LAP3, LAPTM4A, LAPTM5, LARP7, LAT2, LCP1, LCP2, LDHB, LGALS1, LGALS3, LGALS3BP, LGALS9, LGMN, LHFPL2, LILRA2, LILRA5, LILRA6, LILRB1, LILRB2, LILRB3, LILRB4, LILRB5, LIMA1, LIMS1, LIPA, LITAF, LMAN2, LMBRD1, LMNA, LMNB1, LMO2, LPCAT2, LPL, LRP1, LRP12, LRPAP1, LRRC25, LRRFIP1, LSAMP, LSM10, LSM6, LST1, LTA4H, LTBR, LY6E, LY86, LY96, LYN, LYPLAL1, LYSET, LYSMD2, LYZ, M6PR, MACF1, MACROH2A1, MAFB, MAML2, MAN2B1, MANBA, MAP1LC3B, MAP3K7CL, MAP3K8, MAPK6, MAPKAP1, MARCHF1, MARCKS, MARCKSL1, MARCO, MAT2A, MBD2, MBOAT7, MCEMP1, MCL1, MCUB, MDH1, MDK, ME2, MEF2A, MERTK, METRNL, MFSD1, MFSD12, MGAT1, MGAT4A, MGLL, MGMT, MGST2, MGST3, MICOS10, MICOS13, MIDN, MIF4GD, MIIP, MINK1, MIS18BP1, MITF, MLF2, MLKL, MLPH, MLX, MMD, MME, MMP14, MMP19, MNDA, MOB1A, MOB3B, MORF4L1, MOV10, MPEG1, MPHOSPH6, MPP1, MRAS, MRC1, MRPL1, MRPL17, MRPL23, MRPL27, MRPL33, MRPL34, MRPL40, MRPL43, MRPL54, MRPL55, MRPS18B, MRPS18C, MRPS21, MS4A4A, MS4A6A, MS4A7, MSN, MSR1, MSRA, MT-ATP8, MT-ND2, MT1F, MT2A, MTHFD2, MTIF3, MX1, MX2, MXD1, MYADM, MYB, MYD88, MYDGF, MYL12A, MYO1E, MYO1G, MYOF, MZT2B, NAA20, NAA38, NADK, NAGK, NAIP, NAMPT, NAP1L1, NAPA, NAPSA, NARS1, NBDY, NBN, NBPF14, NCEH1, NCF1, NCF2, NCF4, NCKAP1L, NCOA4, NCOA7, NCSTN, NDUFA1, NDUFA11, NDUFA13, NDUFA2, NDUFA3, NDUFA7, NDUFB1, NDUFB2, NDUFB3, NDUFB4, NDUFB7, NDUFB8, NDUFC2, NDUFS3, NDUFS4, NDUFS5, NECTIN2, NEDD8, NENF, NEU1, NEXN, NFE2L2, NFIC, NFKB1, NFKBIA, NFKBIZ, NGRN, NHLRC3, NIBAN2, NINJ1, NLRP3, NME2, NMI, NMT1, NOP10, NOP53, NPC1, NPC2, NPL, NR1H2, NR1H3, NR3C1, NR4A3, NRIP1, NRP1, NRP2, NRROS, NT5C2, NT5C3A, NTAN1, NUB1, NUCB1, NUP214, NUP62, NUPR1, OAS1, OAS2, OAS3, OASL, OAZ1, OGFR, OGFRL1, OLFML2B, OLR1, OPN3, OPTN, OSBPL11, OSBPL1A, OSBPL8, OSCAR, OTOA, OTOF, OTUD1, P2RX4, P2RX7, P4HB, PAK2, PANX1, PAPSS2, PARL, PARP10, PARP12, PARP14, PARP9, PARVG, PATL1, PCBD1, PCBP1, PCGF5, PCNX1, PCOLCE2, PDCD1LG2, PDE4DIP, PDIA3, PDIA4, PDIA6, PDLIM1, PDLIM7, PDXK, PEA15, PEBP1, PECAM1, PEPD, PET100, PFDN1, PFDN5, PFKFB3, PFN1, PGD, PHACTR2, PHACTR4, PHB1, PHF11, PHKG1, PHLDA1, PHLDA2, PHLDA3, PHPT1, PIGP, PIK3AP1, PILRA, PIM1, PIM3, PIN4, PITPNA, PKD2L1, PKM, PLA2G15, PLA2G7, PLAAT3, PLAC8, PLAUR, PLBD1, PLBD2, PLD3, PLEC, PLEK, PLEKHB2, PLEKHF2, PLEKHM2, PLEKHO1, PLEKHO2, PLIN2, PLIN3, PLK3, PLPP3, PLSCR1, PLTP, PLXDC2, PLXNC1, PLXND1, PML, PMP22, PNP, PNPLA2, PNPLA6, PNPT1, POLD4, POLR2F, POLR2L, POMP, POR, PPARG, PPCS, PPDPF, PPIA, PPIB, PPIC, PPIF, PPP1CB, PPP1R15A, PPP2R2A, PPP4C, PPT1, PRAM1, PRCP, PRDX1, PRELID1, PRKCB, PRKCD, PRR13, PRSS21, PRXL2C, PSAP, PSENEN, PSMA1, PSMA2, PSMA4, PSMA6, PSMA7, PSMB10, PSMB3, PSMB6, PSMB8, PSMB9, PSMC2, PSME2, PSMF1, PSTPIP2, PTAFR, PTGER2, PTMS, PTP4A1, PTPMT1, PTPN6, PTPRE, PTTG1IP, PYCARD, PYURF, QKI, QSOX1, R3HDM2, RAB10, RAB13, RAB1A, RAB20, RAB31, RAB42, RAB5C, RAB5IF, RAB7A, RAB8A, RAB8B, RABGAP1L, RABGGTA, RABGGTB, RAC1, RACK1, RALA, RALB, RALBP1, RAP2B, RAPGEF2, RASAL2, RASGEF1B, RASSF4, RB1, RBCK1, RBM47, RBMS1, RBMX, RBP4, RBP7, RBX1, RCAN1, RDX, RENBP, RETN, REX1BD, RGCC, RGL1, RGS1, RGS10, RGS19, RGS2, RHBDD2, RHBDF2, RHEB, RHOA, RHOB, RHOC, RHOG, RIGI, RIN2, RIPK2, RMDN3, RNASE1, RNASE2, RNASE6, RNASET2, RND3, RNF114, RNF13, RNF130, RNF181, RNF19B, RNF213, RNF5, RNH1, RNPEP, RP2, RPL10, RPL10A, RPL11, RPL12, RPL13, RPL13A, RPL14, RPL15, RPL17, RPL18A, RPL21, RPL22, RPL23, RPL23A, RPL26, RPL27, RPL27A, RPL28, RPL3, RPL31, RPL32, RPL34, RPL35, RPL35A, RPL36, RPL36A, RPL37A, RPL38, RPL39, RPL4, RPL41, RPL5, RPL6, RPL7, RPL9, RPLP2, RPN1, RPN2, RPS10, RPS11, RPS13, RPS14, RPS15, RPS15A, RPS16, RPS17, RPS18, RPS19, RPS2, RPS20, RPS23, RPS25, RPS27, RPS27A, RPS27L, RPS28, RPS29, RPS3A, RPS4X, RPS5, RPS6, RPS8, RPS9, RRAGC, RRAGD, RRBP1, RSAD2, RSL1D1, RSL24D1, RSRC1, RTCB, RTF1, RTN3, RTN4, RTP4, RUBCN, RUMY1, RUNX1, S100A10, S100A11, S100A12, S100A13, S100A4, S100A6, S100A8, S100A9, SAMD4A, SAMD9, SAMD9L, SAMHD1, SAMSN1, SARAF, SAT1, SAT2, SCAF11, SCARB2, SCCPDH, SCD, SCIMP, SCIN, SCOC, SCP2, SCPEP1, SDC2, SDC3, SDCBP, SDCCAG8, SDS, SDSL, SEC11A, SEC62, SECTM1, SELENOM, SELL, SEMA4A, SEPTIN11, SEPTIN4, SERF2, SERPINA1, SERPINB1, SERPINB6, SERPINB9, SERPING1, SERTAD1, SFT2D2, SGK1, SGMS2, SGPL1, SGTB, SH2B2, SH3BGRL, SH3BGRL3, SH3BP2, SH3GLB1, SHFL, SHISA5, SHKBP1, SHOC2, SHTN1, SIDT2, SIGLEC1, SIGLEC10, SIGLEC7, SIGLEC9, SIPA1L2, SIRPA, SKIC8, SKP1, SLAMF7, SLAMF8, SLC11A1, SLC15A3, SLC15A4, SLC16A10, SLC16A3, SLC17A5, SLC1A3, SLC1A4, SLC25A19, SLC25A24, SLC25A28, SLC25A37, SLC25A6, SLC27A3, SLC29A1, SLC2A3, SLC30A1, SLC31A1, SLC31A2, SLC38A2, SLC38A6, SLC39A8, SLC43A2, SLC43A3, SLC47A1, SLC7A7, SLC7A8, SLC8A1, SLCO2B1, SLIRP, SMAP2, SMCHD1, SMCO4, SMIM29, SMIM3, SMIM30, SMPDL3A, SNAPIN, SNN, SNRPB2, SNX1, SNX10, SNX2, SNX6, SNX8, SOAT1, SOCS1, SOCS3, SOD1, SOD2, SORT1, SP110, SPARC, SPART, SPATS2L, SPHK1, SPI1, SPINT2, SPN, SPOP, SPP1, SPPL2A, SPRED1, SPTLC2, SQOR, SQSTM1, SREK1IP1, SRGAP2, SRGAP2B, SRGAP2C, SRGN, SRP14, SSB, SSU72, ST13, ST14, ST3GAL1, ST3GAL5, ST8SIA4, STAB1, STAC, STAC3, STAP1, STAT1, STAT2, STAT3, STAT6, STK40, STMN1, STOM, STX10, STX11, STX4, STXBP2, SUCLG1, SULT1A1, SUMF2, SUPT4H1, SVIL, SYF2, SYK, SYNGR2, TAGAP, TAGLN2, TALDO1, TANK, TAOK1, TAP1, TAP2, TASL, TAX1BP1, TBC1D2, TBC1D4, TBCA, TBXAS1, TCEA3, TCEAL4, TCEAL8, TCF4, TCF7L2, TCIRG1, TCN2, TDP2, TDRD7, TENT5A, TET2, TFEC, TFRC, TGFB1, TGFBI, TGFBR2, TGM1, TGM2, TGOLN2, THBD, THEMIS2, TIFA, TIMP1, TIMP2, TIPE2, TKT, TLN1, TLNRD1, TLR1, TLR2, TLR4, TLR8, TM4SF19, TM6SF1, TMBIM1, TMBIM4, TMBIM6, TMED10, TMEM106A, TMEM109, TMEM123, TMEM14C, TMEM167A, TMEM176A, TMEM176B, TMEM219, TMEM230, TMEM258, TMEM273, TMEM35B, TMEM38B, TMEM50A, TMEM51, TMEM60, TMIGD3, TMSB10, TMSB4X, TMT1B, TNFAIP3, TNFRSF1A, TNFRSF1B, TNFSF10, TNFSF12, TNFSF13, TNFSF13B, TNNI2, TNS3, TOMM5, TOMM7, TOP1, TOR1B, TPD52L2, TPM3, TPM4, TPP1, TRAPPC5, TRAPPC6A, TREM1, TREM2, TRIB1, TRIM14, TRIM22, TRIP6, TRMT112, TSC22D3, TSLIG1, TSPAN3, TSPAN4, TSPO, TTYH3, TUBA1B, TUBA1C, TXN, TXNDC12, TXNIP, TXNRD1, TXNRD2, TYMP, TYROBP, UBA1, UBA52, UBALD2, UBB, UBC, UBE2D1, UBE2D3, UBE2E2, UBE2F, UBE2J1, UBE2L6, UBE2S, UBE2Z, UBL5, UCP2, UGCG, UGP2, UNC93B1, UPP1, UQCR10, UQCR11, UQCRB, UQCRH, UQCRQ, USP15, USP18, VAMP5, VAMP8, VASP, VAT1, VCAN, VIM, VKORC1, VMO1, VMP1, VSIG4, VSIR, VTI1B, WARS1, WASF2, WASHC4, WBP2, WDFY1, WDR1, WDR83OS, WIPI1, WSB1, XAF1, XRN1, YBX1, ZBED11, ZCCHC2, ZEB2, ZFAND5, ZFP36, ZFP36L1, ZFYVE16, ZMIZ1, ZNF385A, ZNF638, ZNF706, ZNF780A, ZNFX1, ZNG1B, ZNHIT1, ZYX

Column: 41598_2021_93743_MOESM2_ESM.xlsx-Sheet1-Unnamed_8
Caption: with surface targets, PET database and targeting drug candidates are summarized in Supplementary Table **S1**  Supplementary Information 2
Genes (15): APLP2, COMT, ESRRA, FOLR2, FOLR3, GAA, GBA1, HIF1A, PIK3AP1, PPARG, SLC16A10, SLC2A3, SLC43A2, TAP1, TSPO
